Paper: PMC7865357
Source: Rummagene, which extracts columns of genes from supplementary tables. Genes are given as human symbols even where the study used another organism, and not in the table's order.

Column: cancers-13-00433.nxml--Mouse_Surface_Markers
Caption: squamous cell carcinoma, breast and ovarian cancers in eight ongoing Phase I/II clinical trials (**Table 2**)  Agents used in the clinic to stimulate immunogenic functions of DCs in cancer as monotherapy or in combinationFLT3LTLR2TLR4TLR3TLR7TLR9
Genes (11): BST2, CCR2, CD14, CD209, CLEC9A, CXCR3, FCGR1A, ITGAE, MRC1, PTPRC, XCR1

Column: cancers-13-00433.nxml--Human_Surface_Markers
Genes (12): CCR2, CD14, CD209, CLEC4C, CLEC9A, CXCR3, FCGR1A, IL3RA, MRC1, NRP1, THBD, XCR1

Column: cancers-13-00433.nxml--Agonist
Genes (6): FLT3LG, TLR2, TLR3, TLR4, TLR7, TLR9
